Paper: PMC10906462
Gene lists read by software from the paper's tables and supplementary files (Rummagene). Names were converted to human gene symbols, whatever the organism studied; row order is not kept.

Column: jciinsight-9-169189-s056.xlsx-6A-B_S8-Unnamed_19
Genes (12): SERPINA1 TIMP3 TIMP1 CTSG ELANE TIMP2 MMP2 MMP9 MMP12 CELA1 MMP8 MMP14
